Paper: PMC7606486
Source: Rummagene, which extracts columns of genes from supplementary tables. Genes are given as human symbols even where the study used another organism, and not in the table's order.

Column: 41467_2020_19113_MOESM4_ESM.xlsx-Tabelle1-Unnamed_1
Caption: CFAP45 (also known as CCDC**1**)  Supplementary Data 1
Genes (345): ABCA13 ABCD3 ACAD9 ACO2 ACSL1 ACTA1 ACTR3 ADD3 AFG3L2 AHNAK2 AIFM1 AK8 ALDH2 ALDH3B1 AP2M1 ARGLU1 ARHGAP15 ARPC1B ARPC4 ATP2B1 ATP5F1B ATP6V1B2 ATP7A B2M BCAS2 BCKDHA BTN1A1 C1QA C2CD3 C3 C4B CACNA1A CBR4 CCDC12 CDC40 CDC5L CENPE CERS5 CETN2 CFAP20 CFAP45 CFAP52 CFAP69 CFD CHMP1A CHMP2B CISD1 CISD3 CLPX CMAS CMYA5 COLEC12 COQ10B COX4I1 COX5A COX5B CPOX CPSF1 CRNKL1 CSN1S1 CSN2 CSNK2A1 CTNNA1 CTNNB1 CYC1 DACT1 DBT DDB1 DDX18 DDX21 DECR1 DHX35 DKC1 DLAT DLD DNAH1 DNAH10 DNAH11 DNAH7 DNAI1 DNAI2 DNAJA1 DNAJA3 DNAJB6 DNAJC13 DNALI1 DRC10 DYNLL1 DYNLT1 ECHS1 EFHC1 EIF2AK3 EIF2B2 EIF4A3 EMG1 ENKUR EPB41L5 ESYT2 ETFA ETV6 EZR FABP3 FASN FLG FRG1 FTH1 GANAB GLIPR2 GLYR1 GOLGA4 GPD1L GSN H2AC4 HACD2 HACD3 HADHA HADHB HDAC5 HFM1 HMGN4 HNRNPA0 HNRNPA2B1 HNRNPH1 HNRNPK HNRNPL HNRNPU HP1BP3 HRG HSD17B10 HSD17B13 HSD17B4 HSD17B8 HSDL1 HSPA9 HSPB1 IDH2 IDH3A IFT122 IFT74 IFT88 ILF3 ITM2B KIF5B LACTB LGALS3 LGALS4 LMNA LMNB1 LONP1 LONP2 LPL LRFN2 LTF MACO1 MACROH2A1 MAGT1 MCCC1 MFGE8 MLEC MLF1 MMUT MNS1 MRPS9 MSH2 MVP MX1 MYBBP1A MYH14 MYH9 MYO6 MYOF NDUFV1 NDUFV2 NETO1 NHP2 NINL NLRX1 NME5 NME7 NOP56 NPM1 NSF NTPCR NUBPL NUCB1 NUCB2 NUP107 NUP133 NUP153 NUP155 NUP188 NUP205 NUP35 NUP37 NUP43 NUP62 NUP93 NUP98 OFD1 OGDH OPLAH P4HB PAXBP1 PCBP1 PCCA PCCB PDCD6IP PDHA1 PDHB PDIA6 PHGDH PLIN4 PLXDC2 POLR1F PPIB PPIL1 PPOX PPP2R1A PRDX2 PRDX3 PRKAR2A PRPF3 PRPF4 PRPF40A PTBP1 PYCR1 PYCR2 PYGL RAB10 RAB14 RAB18 RAE1 RAN RANBP2 RANGAP1 RBBP7 RBM17 RBM22 RBM39 RBM5 RBPMS RCC1 RHBDF1 RPL10A RPL15 RPL18 RPL22 RPL38 RPS14 RPS4X RRBP1 RSPH1 RSPH9 RUVBL1 RUVBL2 S100A6 SACM1L SAP18 SART1 SCFD1 SCFD2 SCIN SDCBP SDCCAG8 SEC11A SEC13 SEC61B SEH1L SELENOO SF3A3 SF3B4 SIRAL1 SLC25A13 SLC25A24 SLC25A29 SLC27A3 SMARCD1 SMNDC1 SMU1 SNRNP40 SNRPA1 SNRPD1 SNRPG SNW1 SON SPP1 SPTB SPTBN1 SPTBN2 SPTLC1 SQOR SRI SRRM2 SSR1 ST7 STEAP2 STEAP3 STIM1 STT3A STT3B SUCLG1 SUMO1 SUN2 SVIL SYNE2 TAF5 TAF8 TAP2 TECR TEKT1 TEKT2 TEKT3 TGM1 THOC1 THOC2 THOC3 THOC5 THOC6 TMEM43 TP63 TPR TRIM21 TRPM4 TTR TUBB TUBB2B TUFM TXN UFL1 UGGT1 UQCRC1 UQCRC2 UQCRFS1 UQCRQ VAPA VCP VDAC3 VPS45 VWA8 WBP11 WDR83 XPO1 YWHAE YWHAZ ZNF207
